Gene lists read by software from the paper's tables and supplementary files (Rummagene). Names were converted to human gene symbols, whatever the organism studied; row order is not kept.

Genes (10): CDH5 SPP1 PECAM1 ANGPT1 TEK CAV1 FABP4 CLDN5 GJA4 AGTR1
Column: 12864_2020_Article_7038.nxml--Gene_name
Caption: We selected **2**  Summary of ten hub informative genesTEKANGPT1CAV1SPP1CDH5PECAM1CLDN5AGTR1GJA4FABP4

Paper: PMC7510277
